Paper: PMC4980056
Source: Rummagene, which extracts columns of genes from supplementary tables. Genes are given as human symbols even where the study used another organism, and not in the table's order.

Column: pone.0159722.s005.xlsx-Sheet1-Unnamed_2
Caption: the content differed >10 fold compared to that at other ages. As shown in **S4 Table**  Highly upregulated or downregulated proteins in hatchling compared to post-hatching chickens.(XLSX)  Click here for additional data file
Genes (9): THYN1, H2AC20, ADPRHL1, AHSG, MYL6, PPIA, BHMT, APOA1, SRL

Column: pone.0159722.s005.xlsx-Sheet1-Unnamed_11
Genes (56): AMPD1, TNNT3, LDHA, FBP2, PHKA1, GLO1, BPGM, PYGB, AK1, MDH2, PYGL, GYG1, OLA1, PDLIM5, CA3, ALDOC, UNC80, ACTN2, BKGD, PGAM1, TNNI2, GPD1, MYOM2, MYOZ3, PARK7, LRRC20, LDB3, ALDOB, GAPDH, GPI, GANC, HADH, FDPS, SKP1, PHKB, EIF3L, PGK1, PHPT1, ACYP1, TNNC2, TPM1, HSPA8, TTN, FSCN1, DES, CHAT, ALDOA, CKMT2, ATG3, CIRBP, MDH1, TPI1, EIF4A2, AGL, PPP1R3A, VCL

Column: pone.0159722.s003.xlsx-Sheet1-Unnamed_10
Caption: > 1.5 or < 0.7, compared to the other pool, for each pairwise comparison (**S2 Table**)  Two hundred and four significantly different proteins.(XLSX)  Click here for additional data file
Genes (181): PGM1, PARK7, KHSRP, MYOZ1, RPS16, PDLIM5, CRYL1, UBE2N, ALDOA, ALDH2, MACROH2A2, PGK1, RPS8, NPEPL1, HK1, MPST, OXCT1, VCL, SRL, PSMA7, HSPA4, PGAM1, PHPT1, RPS3, FBP2, ALDH1L2, ACTN4, THYN1, RPL13, HSP90AA1, HADHA, COX4I1, LDB3, PYGB, RPL7A, UNC80, ACAA2, PDIA3, PYGL, AK1, MAT1A, HADHB, MYOZ3, RPS15A, RAB5C, SNRPE, SAFB2, PKM, MDH2, AGL, ADPRHL1, CA3, MYBPC1, CCT6A, MYL6, HNRNPA2B1, TPM1, ALDOC, TNNC2, CAPNS1, ACYP2, PSMA1, BHMT, GDI2, PDCD5, HNRNPK, LDHA, ADPRH, LRRC20, CCT8, ACTA1, AHSG, RPLP0, PHKB, OBSCN, RPL14, TPM2, HLA-C, MYBPC2, TTN, ALDH1A1, GLO1, ME1, CALR, NSFL1C, CKMT2, LMNA, MDH1, RDX, UGP2, EEF1A2, HADH, ETFA, AMPD1, GPI, SLC25A4, NUCLEOLIN, MYL11, ACYP1, SKP1, EIF4A2, DES, CIRBP, GAPDH, GANC, DMD, TPT1, FSCN1, GSTM2, SMYD1, RPL7, MYBPH, DDX5, RPL31, BKGD, DNPEP, TNNT3, PHKA1, PRPS1, RPS3A, LAMB1, MT-CO2, CFL2, PCMT1, PPP1R3A, ATP5F1A, REXO2, SPTAN1, ALDOB, EEF2, SPTBN1, GOT1, BIN1, CASQ2, GPD1, LAMA2, TMPO, OLA1, SRSF5, PDCD6IP, KLHL41, MYOM2, PRDX1, CKM, PEBP1, CHAT, ACADL, EIF3L, RPS7, PPIB, ATG3, VIM, ADSL, PPP3CA, HNRNPH1, HSPA8, PDLIM3, DLST, RPL9, PREP, TNNI2, PPP1R7, CAVIN1, PRDX6, HSPD1, SYNM, PSMC3, HSP90B1, H2AC20, ANXA2, TPI1, BPGM, FH, GYG1, ACTN2, RPS13, ACO2, HSPA9, ENO3, FDPS, APOA1

Column: pone.0159722.s004.xlsx-Sheet1-Differentially_expressed_proteins_between_each_stage
Caption: vs. day 1, day 98 vs. day 56, and day 140 vs. day 98 (**S3 Table**)  Differentially expressed proteins between each stage.(XLSX)  Click here for additional data file
Genes (169): LAMB1, RPS13, RPL13, COX4I1, ALDH1A1, HK1, SNRPE, HADH, BKGD, MYBPH, DES, HSPA4, LDHA, ETFA, GAPDH, MYOZ3, PHKA1, GYG1, HADHA, H2AC20, RPS3, PYGL, PHPT1, TPT1, OLA1, GPD1, MYOM2, MYBPC2, ALDOB, RAB5C, ATG3, VIM, ACTN4, RPS7, ACTN2, MDH1, TPM2, BHMT, SYNM, PYGB, SPTAN1, LDB3, PGAM1, ACYP2, ANXA2, HSP90AA1, OXCT1, UNC80, GANC, ACAA2, SRSF5, SKP1, LRRC20, CKMT2, MAT1A, RPL14, EEF2, AK1, TTN, HADHB, RPL31, PREP, CRYL1, ATP5F1A, RPS16, ADSL, CHAT, MYL11, CIRBP, LAMA2, HNRNPK, EIF4A2, NSFL1C, CAVIN1, PSMA1, HSPA9, REXO2, GOT1, APOA1, KHSRP, AGL, HNRNPH1, MYL6, CASQ2, ALDH1L2, ADPRHL1, DDX5, ME1, MPST, ALDOA, MDH2, SPTBN1, NPEPL1, TNNC2, TNNI2, HSP90B1, GLO1, NUCLEOLIN, PGM1, MACROH2A2, PDIA3, PGK1, PDCD5, PPIA, SMYD1, CA3, ACADL, SLC25A4, HSPD1, PPP1R7, RPL7A, THYN1, PDCD6IP, PCMT1, FBP2, EIF3L, PHKB, CKM, UGP2, TPI1, RPS3A, KLHL41, BPGM, PSMC3, PKM, ALDH2, MYH6, CFL2, MYOZ1, UBE2N, AHSG, CCT8, ENO3, PDLIM3, PRDX6, CCT6A, ALDOC, LMNA, RDX, RPS8, GPI, ACYP1, PPIB, FSCN1, CAPNS1, PPP1R3A, TPM1, ACTA1, AMPD1, TMPO, MT-CO2, HNRNPA2B1, EEF1A2, PEBP1, PRDX1, MYBPC1, ADPRH, OBSCN, SAFB2, SRL, FDPS, PARK7, GSTM2, DNPEP, RPL9, HSPA8, GDI2, TNNT3, PDLIM5

Column: pone.0159722.s004.xlsx-Sheet1-Unnamed_3
Caption: vs. day 1, day 98 vs. day 56, and day 140 vs. day 98 (**S3 Table**)  Differentially expressed proteins between each stage.(XLSX)  Click here for additional data file
Genes (39): RPL7, CCT8, TTN, DES, LAMA2, DNPEP, GYG1, CAVIN1, RPL14, TPM2, FH, KLHL41, OBSCN, MYBPC1, PDIA3, ANXA2, SMYD1, RPL13, H2AC20, GOT1, SRL, SPTAN1, LAMB1, EEF1A2, HADHB, THYN1, RPL9, EIF3L, ACTN4, MT-CO2, MYH6, ADPRHL1, COX4I1, MYBPC2, RPS13, MYL11, VIM, SAFB2, PDLIM3

Column: pone.0159722.s004.xlsx-Sheet1-Unnamed_6
Caption: vs. day 1, day 98 vs. day 56, and day 140 vs. day 98 (**S3 Table**)  Differentially expressed proteins between each stage.(XLSX)  Click here for additional data file
Genes (52): H2AC20, AHSG, RPL9, MACROH2A2, PHKA1, RPLP0, FSCN1, RPL14, PPIB, RPS3, RPS15A, COX4I1, HSPD1, VIM, RPS8, PPIA, ATP5F1A, SNRPE, ALDH1L2, HNRNPA2B1, MYBPH, MYH6, HSP90B1, MYL11, KLHL41, PDIA3, PSMC3, HNRNPH1, APOA1, TNNT3, SLC25A4, RPS16, CFL2, CASQ2, RPL7, PRDX1, RPS3A, ACTA1, HADH, ACTN4, SRL, RPS13, HSP90AA1, RPL13, CAVIN1, HSPA9, RPL31, HADHA, RPL7A, DNPEP, ACADL, THYN1

Column: pone.0159722.s007.xlsx-Sheet1-Unnamed_3
Caption: Expression of histone family and ribosomal family proteins (**S6 Table**)  Some protein family specs63ific or highly expressed at d 1.(XLSX)  Click here for additional data file
Genes (16): MACROH2A2, RPS13, RPL13, RPS7, RPS3, RPL7A, RPL31, RPL9, RPS3A, RPLP0, RPS8, RPL7, RPS16, RPL14, RPS15A, H2AC20

Column: pone.0159722.s002.xlsx-Sheet1-Unnamed_11
Caption: accurately identified proteins as well as those at each sampled age are shown in **S1 Table**  Details of all accurately identified proteins in breast muscle at all different stages.(XLSX)  Click here for additional data file
Genes (434): DLAT, KLHL41, GANC, PCMT1, HSP90B1, ATG3, PSMA7, COPS2, KPNB1, LRRC20, PDLIM3, PDHA1, TLN2, ATP2A2, TPI1, DTNA, NAP1L4, CAPN1, H3-5, MARCKS, P4HB, RAB5C, SET, NPEPPS, SUOX, HSPA8, SRSF5, TPT1, RPS17, DLD, AK2, YBX3, OLA1, PSMA6, EEF1B2, PRPS1, TCP1, PPP2CA, HADH, SPTAN1, HK1, UGP2, C3, CAPN3, HSPE1, BIN1, PDIA6, MYLK2, HSPA5, GYG1, MYBPC1, ACYP2, PEBP1, SPTB, DLST, HNRNPAB, ME1, KHSRP, PPIB, ATIC, GOT2, ANXA6, CNDP2, CA2, SDHB, RPL7A, BZW2, NSFL1C, RRBP1, PPA1, UBE2K, RPS3, RTRAF, MYOM2, IGFN1, HSPB1, RPL23, EIF3L, PFDN4, SLC25A4, AHNAK2, MYOZ1, AARS1, SH3BGRL, SF3B3, GOT1, MPST, UBE2L3, HSPD1, PGP, TPM2, SPTBN1, GLO1, GAPDH, AMPD1, RPS3A, SARDH, MCTS1, AHSG, EIF2S3, OGN, ACAA2, RPL23A, BPGM, ATP2A1, CAVIN4, NID1, CD99, REXO2, RPL4, USO1, PHKA1, SORD, PPP1R7, RPL14, EML1, CCT7, HNRNPA3, SAFB2, OBSCN, PSMA4, PSMA1, RPL18, MYBPC2, ADSS1, ALB, OXCT1, SEC22B, PRKAR2A, TNNC2, RAP1A, ALDH9A1, NIPSNAP2, RPS16, COPS4, ECI1, COQ8A, DSTN, CRAT, ALDH7A1, MYPN, CAPZA2, FDPS, PPP1R3A, MAT1A, ACADL, ACTB, EIF2S1, DMD, LAMA2, PURB, AKR1A1, RAC1, MAP7D3, EIF4A2, HSPA4, SDHA, RPS2, PGK1, RPLP2, RBMX, TNNI2, NPEPL1, OSBP2, HSPA9, PSMA3, AHCY, MYL11, H1-10, MANF, RPL8, MYH6, NUCLEOLIN, UBC, PSMB5, PDCD6, HSD17B10, YWHAQ, HNRNPK, RPL13, RDX, GPD1, RPL9, RPL7, ALDOC, BASP1, APOA1, PRR33, OGDH, RPL11, PHPT1, ACP1, GPD2, GSTM2, HADHB, RPS7, RPS15A, LDHA, PYGL, DES, MT-CO2, ADSL, HNRNPH1, ADH5, CPT2, VTN, CAPN2, HNRNPA2B1, EHD3, PSMB1, BDH2, PBLD, RPL10, FSCN1, RAB11A, TTC1, PDLIM5, DNPEP, SLC25A3, XIRP1, CLTC, RPS25, ADPRHL1, PTPA, RPL15, PACSIN3, CRYL1, CIRBP, SKP1, ANXA2, NDUFV2, ALDH6A1, EIF4B, DDX5, ACTN2, G3BP1, HSDL2, GDI2, ACTN4, LAMC1, ALDOB, RPL6, EEF2, TXNL1, RPS4X, ADPRH, LDB3, MYL6, MYL1, CAND2, CAPNS1, PSMD3, PARK7, SYNM, CKM, SNRPB, CHAT, SNRPE, CBR1, ATP5F1A, PPP3CA, UCHL1, YWHAH, H2AC20, RPL5, FKBP2, FABP4, STAU1, MACROH2A2, RPS6, PAFAH1B2, LUM, RPS29, PFN2, RPS14, LMNB2, RPS20, TGFBI, CAVIN1, TNNT3, LDHB, PSMA2, PSMB7, CHCHD2, PSPH, ST13, PHKB, PKM, RPS28, NAXE, PGAM1, IMPDH2, DDB1, TMPO, UBE2N, XPNPEP1, EIF5A, AK1, RAD23B, TPM1, UNC80, NONO, PSMA5, LMNA, DDX39B, BAG3, AP2A2, ILF2, SF3A2, PDCD5, TMA7, CALR, GPI, RPL31, FBP2, PITPNB, UBE2V2, CDC37, VIM, MAPK1, RAB1A, PSMC3, BKGD, RPL12, NID2, RPL27, PYGB, CS, PGM2L1, LSM3, AKR1B10, RPS13, ATP5F1B, CCT6A, ACO2, PSMB2, MDH2, PLD1, SMYD1, RPL27A, HP1BP3, RPLP0, FH, LANCL1, CCT5, CASQ2, ENO1, PRELP, YWHAE, CCT2, TNNC1, ESD, RAN, PDIA4, ACAD9, PDCD6IP, THYN1, PPIH, YWHAZ, GPX3, PGM1, PPIA, RAB21, CAMK2D, HNRNPH3, TST, NME2, CA3, TIMCC, PRDX1, PRDX4, PDIA3, HADHA, COL6A3, GAMT, SRL, COX4I1, RPSA, DCTN2, ALDH2, ATP1A2, HNRNPR, PRDX6, NDUFA5, PRDX3, BHMT, CAVIN2, BAG2, ETFA, MDH1, CCT8, MYOM1, FUBP1, EPRS1, ALDH1L2, PGD, TIGAR, MYOZ3, ACYP1, VCL, RPS8, NPM1, LAMB1, POSTN, CFL2, HBG2, HK2, EEF1A1, RPS24, CKMT2, ACTA1, PSMB3, AGL, MYBPH, PDHB, EEF1A2, RPS10, SCFD1, STMN1, RPS26, YWHAG, EIF4H, HSP90AA1, ALDH1A1, NACA2, RPL22, TTN, ENO3, PREP, HSPA1A, UBE2V1, PABPC1, SOD1, ALDOA
